Gene lists read by software from the paper's tables and supplementary files (Rummagene). Names were converted to human gene symbols, whatever the organism studied; row order is not kept.

Genes (497): ABCB4 ACE ACKR1 ACOD1 ADAM10 ADAM33 ADD1 ADD2 ADORA2A AICDA AIF1 ALAD ALOX12 ANGPT1 ANK1 ANLN AP2A2 APTX AQP1 ATAD5 ATOX1 B4GALT1 BANK1 BATF2 BATF3 BCL11B BIN3 BLK BRCA1 BTG2 C1QA C1QB C1QC C4B CADM1 CALCRL CASP1 CASP2 CASP3 CAT CCBE1 CCL24 CCL4 CCL5 CCL8 CCNA2 CCND1 CCND3 CCR5 CCR6 CCR9 CD14 CD160 CD180 CD207 CD24 CD247 CD274 CD300LF CD3D CD6 CD7 CD74 CD8A CD8B CDK2 CDK5RAP3 CDKN1B CDKN2AIP CFLAR CHAF1A CHCHD6 CHEK1 CHEK2 CHORDC1 CHRNB2 CHST1 CIRBP CITED2 CLEC10A CLEC4E CLEC6A CLEC9A CLN8 CMTM7 CNR2 COL1A1 COL3A1 CR2 CRKL CRTAM CST3 CTNNA1 CTNNB1 CTSE CTSW CUL4A CXCL11 CXCL13 CXCL16 CXCL2 CXCL9 CXCR3 CXCR5 CXCR6 CYBA DAB2IP DAPK2 DDIT4 DDRGK1 DERL3 DMTN DNAJA1 DNAJA4 DNAJB9 DNAJC10 DNAJC15 DNMT1 DSC2 DUSP1 DYRK3 ECT2 EDEM1 EDEM2 EEF1E1 EGLN2 EIF2AK1 EIF4E EIF4G1 ENDOG ENTPD1 EOMES EPB42 ERBIN ERRFI1 EXO1 EXOSC5 F3 F5 FABP5 FAM13B FAM20C FANCD2 FANCM FAS FBLN5 FBXO31 FBXO6 FBXO9 FCER1G FCGR1A FES FGFR1OP2 FIBP FIGNL1 FIGNL2 FLT3LG FLT4 FN1 FSTL1 FUBP1 FYB1 FYN GAB2 GABPA GADD45G GALNT2 GATA1 GATA2 GBP2 GBP3 GBP4 GCH1 GCLC GCLM GCSAM GFAP GNAS GOLPH3 GPSM3 GRIN2C GSK3A GUCY1A1 GYPA H2BC11 H3C10 H3C2 H3C7 H4C12 H4C9 HCAR2 HCST HDAC6 HELQ HM13 HOPX HRAS HSPA4L HSPH1 HYOU1 IFITM3 IFNAR1 IFNG IL10 IL12RB1 IL15RA IL18BP IL18R1 IL18RAP IL1B IL1R1 IL2RB IL33R IL4R IPO7 IRAK2 IRF1 IRF9 IRGM ISG20 ITGAD ITGB7 JAML JCHAIN JUNB KCNIP3 KDM5D KLF1 KLF2 KLF4 KLK8 KLRD1 KLRG1 KPNA4 LAG3 LAT LAX1 LGALS9 LIME1 LMO2 LOX LRRK1 LRRK2 LSM14A LST1 LTBP3 LTC4S LXN MAD1L1 MADCAM1 MAFB MAP2K1 MAP4K5 MAPK1 MAPKAPK2 MARCO MAVS MC1R MGLL MID1 MIF MKI67 MLYCD MMS19 MMS22L MNAT1 MT-CO1 MYLK3 NBR1 NCF1 NDEL1 NDUFA6 NEDD4 NFE2L2 NFKB1 NFKB2 NINJ1 NLRC5 NME2 NMI NMNAT3 NOD1 NOS2 NPEPPS NPFF NR1I4 NR4A2 NSD2 NUPR1 OAS3 OTUB1 OTUD5 P2RX7 PABPC4 PADI2 PARL PARP1 PDCD1 PDE1B PDK4 PER1 PFKP PHYHIP PICALM PIDD1 PIF1 PIK3R4 PIK3R6 PLA2G7 PLAC8 PLCG1 PLEK PLGRKT PLK1 PLPP3 PLVAP PNPO POLA1 POLH POLQ POLR3H POSTN PPP1R15A PPP4R2 PRDM1 PRDX3 PRKCH PRXL2A PSAP PSEN2 PSIP1 PSMB10 PSMB8 PSMB9 PSME1 PSME2 PTBP3 PTGER4 PTMS PTPN12 PTPN22 PTPRK PYCARD RAB10 RAB5B RAB6A RABGEF1 RAD21 RAD23A RAD51C RAD54L RAD9B RAMP2 RB1 RB1CC1 RBCK1 RBM3 RBM38 RGCC RIF1 RNF103 RNF139 RNF168 RNF19B RNF31 ROGDI ROMO1 RPL39 RPS14 RPS24 RYR1 S1PR1 S1PR3 SAMHD1 SASH1 SCARF1 SCOC SDC1 SEC61B SEL1L SEMA4A SERPINB2 SFRP1 SFRP4 SGPL1 SH2D1A SH3GLB1 SHPK SIRT1 SIT1 SKAP1 SLC25A24 SLC25A38 SLC38A2 SLC6A4 SLF1 SLPI SLU7 SMARCA5 SMC5 SNCA SNX10 SOCS1 SOCS3 SORD SP110 SP3 SPIB SPN SPNS2 SPP1 SPTA1 SRPX SRSF5 SSBP3 STAT1 STAT2 STK24 STK26 STK3 STOM STRADB STX2 STXBP2 SULF1 SUV39H2 SVIP SYNCRIP TAL1 TAP1 TAP2 TAPBP TAPBPL TBC1D14 TBKBP1 TCEA1 TCF7L2 TENT5A TESPA1 TFRC TGFBR3 THBS1 TIMP1 TMEM203 TMEM64 TMOD3 TMX1 TMX3 TNF TNFAIP3 TNFRSF25 TNFSF12 TNFSF13 TOPORS TRAF4 TRAFD1 TREML1 TRIB1 TRIM10 TRIM35 TRIM59 TRPM2 TSC22D3 TSPAN8 TXN TXNDC5 TXNIP UBD UBE2G2 UBQLN1 UBXN4 UFC1 UHRF1 UNC13D UNC5CL UPP1 USF1 USP1 USP25 USP33 USP46 USP7 VAMP2 VCAM1 VCL VLDLR VWF WAC WASHC1 WRN XDH YY1 ZAP70 ZBP1 ZBTB1 ZFP36L2 ZFPM1
Column: acmi-2-082-s003.xls-Sheet1-Gene_ID
Caption: Supplementary material 3  Click here for additional data file

Paper: PMC7525051
